Paper: PMC4647460 (part 2 of 3)
Gene lists read by software from the paper's tables and supplementary files (Rummagene). Names were converted to human gene symbols, whatever the organism studied; row order is not kept.

Column: supp_052969.115_Table_S3.xlsx-S2A_hnRNP_L_responsive_exons-Unnamed_2
Caption: Supplemental Material
Genes (939): AASDH, ABCC1, ABCD4, ABHD10, ABI1, ABI2, ABLIM1, ACAA1, ACAD10, ACAD8, ACADSB, ACAP1, ACSF2, ACSL3, ACTR3B, ADA, ADARB1, ADD3, ADGRB2, ADGRL1, ADPGK, AFDN, AFF3, AGAP2, AGAP3, AGPS, AHCTF1, AKR1E2, AKT2, ALDOC, ALKBH3, ALKBH6, ALKBH8, AMBRA1, AMN1, ANKMY1, ANKRD17, ANKRD46, ANKRD49, ANP32E, ANXA11, AP2A2, AP2B1, AP3S2, APBB2, APBB3, APC, APLF, APLP2, ARAP1, AREL1, ARFGAP1, ARFRP1, ARHGAP17, ARHGAP26, ARHGAP32, ARHGAP44, ARHGEF7, ARID1B, ARMC8, ARPP21, ARRB2, ARV1, ASAP1, ASCC1, ASCC2, ASIC1, ASNSD1, ATAD5, ATG10, ATG4C, ATG9A, ATP11C, ATP1B3, ATP5MG, ATP6AP2, ATPAF1, ATXN3, ATXN7L2, AUP1, AURKA, B3GALNT2, BAX, BAZ2A, BAZ2B, BBIP1, BBS2, BBS9, BBX, BCHE, BCL11A, BCL11B, BCL2L13, BEND6, BID, BLK, BLOC1S5, BLOC1S6, BMAL1, BMPR1A, BRCA2, BRD1, BRD10, BRD8, BRMS1L, BTF3L4, BTN2A1, BTRC, C1orf50, C1orf52, C1orf54, C21orf58, C5orf34, C6orf52, C6orf89, CALU, CAMTA2, CAPN7, CAPNS1, CARD8, CARF, CARS2, CASP8, CBR4, CCAR1, CCDC112, CCDC125, CCDC138, CCDC14, CCDC18, CCDC186, CCDC66, CCDC90B, CCDC92, CD1C, CD1E, CD47, CD70, CDC42BPA, CDCA7L, CDK5RAP2, CDNF, CDPF1, CELF2, CENPA, CENPE, CENPK, CENPU, CEP120, CEP128, CEP164, CEP290, CEP295, CEP350, CEP43, CEP44, CEP57L1, CEP63, CFAP20DC, CFAP68, CHCHD7, CHD1L, CHEK1, CHEK2, CHN1, CLASP1, CLDND1, CMC2, CNEP1R1, CNOT2, CNTRL, COASY, COQ3, CORO7-PAM16, COX18, CPEB2, CPEB4, CPNE1, CPNE7, CPT1B, CREM, CSAD, CSNK1G3, CSNK2A1, CSPP1, CTCF, CTDP1, CWF19L1, CYBC1, CYP2U1, DARS1, DAXX, DCAF10, DCAF17, DCAF6, DCAF8, DCUN1D4, DDHD1, DDIAS, DDX55, DDX60L, DECR1, DELE1, DENND1A, DENND1B, DEPDC1B, DGLUCY, DGUOK, DHTKD1, DHX34, DIABLO, DICER1, DMC1, DMD, DMXL2, DNAJB14, DNAJC10, DNAJC24, DNM1, DNMT3B, DNTTIP2, DOK2, DOP1A, DPH7, DPM1, DPP10, DROSHA, DTNB, DTYMK, DYNC2I1, DYNC2LI1, E2F8, EBPL, ECD, ECHDC1, ECT2, EDC3, EDEM1, EDRF1, EED, EEF2KMT, EFHD2, EFR3A, EGFL7, EHBP1, EIF3L, EIF4A2, EIF4G1, EIF4G2, EIF4G3, ELP2, EML6, EMSY, ENDOV, EP400, EPDR1, EPM2A, ERBIN, ERP29, ERVK3-1, ESPL1, ETHE1, ETS2, EWSR1, EXOC7, EYA3, EZH1, EZH2, FAAP20, FAHD2B, FAM111A, FAM120B, FAM133B, FAM156B, FAM193B, FAM3A, FAM76B, FAR2, FASTKD1, FBL, FBXL4, FBXO28, FBXO33, FBXO4, FBXW11, FCER1G, FDFT1, FDPS, FERRY3, FES, FGFR1OP2, FGGY, FIP1L1, FKBP1A, FLCN, FLVCR1, FNBP1, FNTA, FOXM1, FOXN3, FOXRED1, FRYL, FUZ, GAK, GALNT11, GALNT7, GAPVD1, GAR1, GAREM1, GATA3, GATAD2A, GBA2, GEMIN2, GEN1, GGCX, GINS3, GIT2, GK, GKAP1, GLT8D1, GMFG, GNAS, GNB1L, GNPDA2, GOLGA4, GOLGA8A, GOLGB1, GOLT1B, GORAB, GOSR1, GPBP1, GPC2, GPCPD1, GPR137, GTF2A2, GTF2H3, GTSE1, HACL1, HAPLN3, HAT1, HAUS3, HCFC1R1, HDAC10, HDAC7, HEATR5B, HELZ, HEMK2, HERC5, HES4, HES6, HIPK3, HLA-DMA, HM13, HMCES, HMG20A, HMGCL, HMGCS1, HMGN5, HNRNPA2B1, HNRNPR, HPS1, HPS4, HROB, HUWE1, ICE2, ICMT, IDNK, IFI16, IFNAR2, IFT122, IFT25, IFT54, IGFLR1, IL15, IL17RC, IL32, IL6ST, ILDR2, ILF3, INCENP, INO80, INPP4A, IP6K2, ITGAE, IVNS1ABP, JAKMIP1, KANSL2, KANTR, KAT2A, KCNAB2, KCTD17, KCTD20, KDM6A, KIF15, KIF18A, KIF9, KIZ, KLHL20, KLHL24, KMT2E, KMT5A, KMT5B, KRIT1, KYAT3, L3MBTL3, LAMP2, LCMT1, LDAH, LENG8, LEPROT, LIAS, LIN54, LIN9, LIPT1, LONP2, LPAR2, LRIF1, LRP8, LRR1, LRRC23, LRRC28, LRRC34, LTO1, LUC7L, LUC7L3, LZTFL1, MACROH2A1, MAEA, MAGI1, MAGOHB, MAN2B1, MANBAL, MAP3K15, MAP3K7, MAP4K4, MAPDA, MAPK11, MAPK8, MAPKAP1, MARK1, MARK2, MATR3, MBIP, MBNL3, MCCC2, MCMBP, MDH1, MDH1B, MED24, MEF2A, MEIS2, MELK, METTL1, METTL23, METTL26, METTL3, METTL5, METTL8, MFF, MFSD8, MIA2, MIB2, MIMS1, MINDY2, MIOS, MITD1, MIX23, MKNK2, MKS1, MLLT10, MOB3A, MON1A, MORF4L2, MPI, MPPE1, MPST, MPZL1, MROH8, MRPL10, MRPL52, MRPL55, MRPS11, MRPS28, MRRF, MTA1, MTCH2, MTCL1, MTCP1, MTERF3, MTF2, MTFR1, MTG2, MTMR12, MTMR2, MTMR6, MXI1, MYB, MYBL1, MYO1B, MYO6, N4BP2L2, NAE1, NAP1L4, NARF, NASP, NBPF1, NCAPG2, NCOA6, NCOR2, NDUFAF6, NECAP1, NEDD1, NEDD8, NEDD9, NEIL3, NEK1, NEO1, NEURL1B, NFAT5, NFIC, NFX1, NFXL1, NGLY1, NICN1, NIPA2, NKIRAS1, NKIRAS2, NNT, NPAS1, NPHP3, NPIPA1, NPIPA9, NQO1, NQO2, NRIP1, NSD2, NSMAF, NSUN2, NSUN6, NTAN1, NUCB2, NUCKS1, NUDT4, NUP50, NUP62CL, NUP88, OCIAD2, ODF2, ODF2L, OGFOD2, OGFOD3, OLA1, ORC4, ORMDL1, OSBPL8, PABIR2, PACRGL, PAIP1, PALB2, PANX2, PAPOLA, PARP11, PARPBP, PAXX, PBRM1, PBX3, PCCA, PCED1A, PCK2, PCM1, PCNT, PCNX1, PCNX2, PCNX4, PDCD10, PDE8A, PDHA1, PDK1, PDLIM5, PDLIM7, PDPR, PDS5A, PDS5B, PEAK1, PEX2, PEX5, PFKL, PGBD2, PGGT1B, PHF2, PHTF2, PI4KB, PICALM, PIGB, PIGF, PIGX, PIK3C3, PIMREG, PINX1, PKD2, PLAGL1, PLEKHA4, PLSCR3, PMF1, PNPLA8, POC5, POLA1, POLB, POLR2D, POMT1, POP5, PPARD, PPARGC1B, PPCDC, PPHLN1, PPIF, PPIP5K1, PPIP5K2, PPP1R12A, PPP1R12B, PPP1R13B, PPP1R35, PPP2R3C, PPP3CC, PPP6C, PPP6R3, PPRC1, PPWD1, PRDM2, PRKAA1, PROSER3, PRR14, PRR3, PRRC2C, PRUNE1, PSAT1, PSD4, PTAR1, PTBP1, PTBP3, PTDSS2, PTP4A2, PTPN11, PTPN2, PTPRC, PTPRE, PUF60, PUM1, PUM2, PUS7L, PWP2, PWWP3A, QPRT, QRICH1, RAB1A, RAB4B, RAB5IF, RABEPK, RABL2B, RAD23B, RAD51C, RALGPS2, RALY, RANBP3, RAP1B, RAP1GAP, RARG, RASSF8, RBIS, RBM5, RBMS1, RCBTB2, RCSD1, RELL2, REPIN1, REPS1, RESF1, REXO2, RFC5, RFWD3, RGMA, RHBDD1, RHNO1, RHOC, RHOT1, RMP64, RNF138, RNF213, RNF38, RNF41, RNF8, RNFT1, RNMT, RPA2, RPS6KB2, RPS9, RPTOR, RRAGD, RRBP1, RSU1, RUBCNL, RUFY2, RUNX1, RWDD1, RWDD2B, RWDD3, RWDD4, S100A13, SAC3D1, SAMD10, SAMD4B, SAMD9L, SAR1A, SARAF, SARDH, SBF1, SCFD2, SCML2, SCYL3, SDR39U1, SEC16A, SEC22A, SEC24B, SELENOF, SELENOI, SEMA4D, SEPTIN6, SERP1, SETD5, SETMAR, SF1, SGO1, SHARPIN, SHMT1, SIGIRR, SIK3, SIPA1L1, SIRT1, SKA2, SLC20A1, SLC22A17, SLC25A20, SLC25A30, SLC27A5, SLC2A11, SLC2A8, SLC30A6, SLC35D1, SLC39A4, SLC4A7, SLC71A2, SLC7A11, SLC9A8, SLCO3A1, SLCO4A1, SMAD2, SMAD9, SMAP2, SMC1B, SMC3, SMIM29, SNAP25, SOS1, SP100, SP140L, SPAG9, SPG21, SPPL2A, SPTAN1, SRD5A1, SREBF1, SREBF2, SREK1IP1, SRRM1, SRSF6, STAG1, STAM, STARD3NL, STARD4, STK40, STRN3, STX5, STYXL1, SUB1, SUZ12, SVOPL, SYNE1, SYNE2, TAB2, TAF11, TAF1A, TANGO2, TASOR, TBC1D10B, TBC1D13, TBC1D15, TBC1D22B, TBC1D23, TBC1D31, TBC1D5, TBCEL, TBL1XR1, TCOF1, TCP11L2, TEAD4, TEPSIN, TERT, TESK2, TESPA1, TEX10, TEX30, TFDP1, TGDS, TGIF2, THUMPD3, TIA1, TM2D3, TM7SF3, TM9SF2, TMEM107, TMEM126B, TMEM175, TMEM18, TMEM218, TMEM260, TMEM263, TMEM39B, TNRC6B, TOM1L1, TOMM40L, TOP3B, TOR1AIP2, TRAF3IP3, TRAK2, TRIM26, TRIM27, TRIT1, TRMO, TRNAU1AP, TSLIG1, TSN, TSNARE1, TSTD1, TTC24, TTI2, TTLL3, TTLL4, TTLL5, TUBD1, TUSC3, TVP23C-CDRT4, TXNDC11, U2SURP, UBA1, UBAP2, UBAP2L, UBASH3A, UBE2A, UBE2B, UBE2D3, UBE2G2, UBE2H, UBE2K, UBE2V1, UBE3A, UBN2, UBOX5, UBR1, UBR3, UBXN2B, UCHL5, UGP2, UPF1, UPF3A, UROS, USF2, USP10, USP2, USP8, VASH2, VEZT, VKORC1, VPS13B, VPS29, VPS36, WASF1, WBP1, WDR20, WDR27, WDR4, WDSUB1, WIPF1, WNK1, XIAP, XNDC1N, XRRA1, YBEY, YBX3, YME1L1, YPEL5, YY1AP1, ZBTB1, ZC3H11A, ZC3H8, ZCCHC10, ZDHHC20, ZEB1, ZFAND3, ZFR, ZFYVE19, ZMIZ2, ZMYM2, ZNF138, ZNF227, ZNF251, ZNF263, ZNF273, ZNF292, ZNF3, ZNF33A, ZNF33B, ZNF362, ZNF43, ZNF484, ZNF507, ZNF518A, ZNF519, ZNF521, ZNF550, ZNF562, ZNF584, ZNF638, ZNF664, ZNF678, ZNF707, ZNF721, ZNF763, ZRANB2, ZUP1

Column: supp_052969.115_Table_S3.xlsx-S2B_hnRNP_L_repressed_exons-Delta_PSIs_are_LKD-WT_a_negative_deltaPSI_indicates_an_L_enhanced_exon_a_positive_deltaPSI_indicates_an_L_repressed_exon
Caption: Supplemental Material
Genes (652): AASDH, ABCC1, ABCD4, ABHD10, ABI1, ABI2, ABLIM1, ACAA1, ACAD10, ACAD8, ACADSB, ACSF2, ACSL3, ACTR3B, ADA, ADARB1, ADD3, ADGRB2, ADGRL1, ADPGK, AFDN, AGAP2, AGAP3, AGPS, AHCTF1, AKR1E2, AKT2, ALDOC, ALG13, ALKBH3, ALKBH8, AMBRA1, AMN1, ANKMY1, ANKRD17, ANP32E, AP2B1, APBB2, APC, APLF, ARAP1, AREL1, ARFRP1, ARHGAP17, ARHGAP32, ARHGEF7, ARID1B, ARPP21, ASAP1, ASCC1, ASCC2, ASIC1, ASNSD1, ATAD1, ATAD5, ATG10, ATG4C, ATG9A, ATP1B3, ATP6AP2, ATPAF1, ATXN3, ATXN7L2, AUP1, AURKA, B3GALNT2, BAX, BAZ2A, BAZ2B, BBIP1, BBS2, BBX, BCHE, BCL11A, BCL11B, BCL2L13, BEND6, BID, BLOC1S5, BLOC1S6, BMAL1, BMPR1A, BRD1, BRMS1L, BTF3L4, BTN2A1, BTRC, C1orf54, C21orf58, C5orf34, C6orf89, CALU, CAPN7, CARD8, CARF, CARS2, CASP8, CCAR1, CCDC112, CCDC125, CCDC14, CCDC18, CCDC186, CCDC90B, CD1C, CD1E, CD70, CDC42BPA, CDCA7L, CDK5RAP2, CDNF, CDPF1, CELF2, CENPE, CENPU, CEP120, CEP128, CEP164, CEP290, CEP295, CEP350, CEP43, CEP63, CFAP68, CHCHD7, CHEK1, CHN1, CLASP1, CMC2, CNOT2, CNPY3, COQ3, COX18, CPNE7, CPT1B, CSAD, CSNK2A1, CSPP1, CTCF, CTDP1, CWF19L1, CYP2U1, DAB1, DARS1, DAXX, DCAF10, DCAF6, DCAF8, DDHD1, DDIAS, DDX55, DDX60L, DECR1, DELE1, DEPDC1B, DGLUCY, DGUOK, DHTKD1, DIABLO, DICER1, DISP1, DMC1, DMXL2, DNAJC10, DNAJC24, DNM1, DNMT3B, DOK2, DOP1A, DYNC2I1, DZANK1, E2F8, EBPL, ECD, ECT2, EDC3, EDEM1, EDRF1, EED, EEF2KMT, EGFL7, EGLN2, EHBP1, EIF3L, EIF4A2, EIF4G1, EIF4G3, EML6, EMSY, ENDOV, EP400, EPDR1, EPM2A, ERBIN, ERCC6, ERP29, ESPL1, ETHE1, EWSR1, EXOC7, EYA3, EZH1, EZH2, FAM111A, FAM120B, FAM133B, FAM193B, FAM3A, FAR2, FASTKD1, FBXL4, FBXO28, FBXO33, FBXO4, FBXW11, FGFR1OP2, FIP1L1, FLCN, FLVCR1, FNBP1, FNTA, FOXM1, FOXN3, FUZ, GALNT11, GALNT7, GAPVD1, GATAD2A, GEN1, GGCX, GIT2, GLIPR1L2, GLT8D1, GNAS, GNB1L, GNPDA2, GOLGA8A, GOLGB1, GOLT1B, GORAB, GOSR1, GPBP1, GPCPD1, GTF2A2, GTF2H3, HACL1, HAT1, HAUS3, HDAC10, HEATR5B, HELZ, HEMK2, HERC5, HIPK3, HLA-DMA, HM13, HMBOX1, HMCES, HMG20A, HMGCL, HMGCS1, HNRNPR, HPS4, HROB, HUWE1, ICMT, IDNK, IFI16, IFNAR2, IFT122, IFT25, IGFLR1, IL15, IL6ST, ILDR2, INO80, INPP4A, IVNS1ABP, KANSL2, KCNAB2, KCTD20, KDM6A, KIF15, KIF18A, KIZ, KLHL24, KMT2E, KMT5B, KRIT1, KYAT3, L3MBTL3, LAMP2, LCMT1, LDAH, LIAS, LIN54, LIN9, LIPT1, LRIF1, LRP8, LRR1, LRRC23, LRRC34, LZTFL1, MAEA, MAGI1, MAN2B1, MANBAL, MAP3K15, MAP4K4, MAPK8, MAPKAP1, MARK2, MATR3, MBIP, MBNL3, MCCC2, MCMBP, MDH1, MDH1B, MED24, MEF2A, MEIS2, MELK, METTL1, METTL23, METTL3, METTL8, MFF, MIMS1, MINDY2, MIOS, MIX23, MKNK2, MKS1, MLLT10, MOB3A, MON1A, MORF4L2, MPPE1, MPZL1, MROH8, MRPL52, MRPS11, MRPS28, MTCH2, MTCL1, MTERF3, MTF2, MTFR1, MTG2, MTMR2, MTMR6, MXI1, MYBL1, MYO1B, MYO9A, N4BP2L2, NAE1, NCAPG2, NCOR1, NCOR2, NDUFAF6, NECAP1, NEDD1, NEDD9, NEIL3, NFAT5, NFIC, NFX1, NGLY1, NIPA2, NNT, NPAS1, NQO1, NQO2, NRIP1, NSD2, NSUN2, NSUN6, NTAN1, NUCB2, NUCKS1, NUP50, NUP62CL, NUP88, OCIAD2, OGFOD2, OGFOD3, OLA1, ORC4, ORMDL1, PACRGL, PAIP1, PALB2, PANX2, PBRM1, PBX3, PCBP4, PCK2, PCM1, PCNT, PDCD10, PDE8A, PDK1, PDLIM7, PDPR, PDS5A, PDS5B, PEAK1, PFKL, PGBD2, PHF2, PI4KB, PICALM, PIGB, PIGF, PIK3C3, PINX1, PKD2, PLAGL1, PNPLA8, POC5, POLA1, POLB, POLR2D, POP5, PPARD, PPARGC1B, PPCDC, PPHLN1, PPIF, PPIP5K1, PPIP5K2, PPP1R12A, PPP1R12B, PPP1R13B, PPP2R3C, PPP6C, PPP6R3, PPRC1, PPWD1, PRDM2, PRKAA1, PSAT1, PTBP1, PTDSS2, PTP4A2, PTPN11, PTPN2, PTPRC, PTPRE, PUM1, PUM2, PUS7L, PXMP2, QPRT, QRICH1, RAB1A, RAB4B, RABEPK, RAD23B, RANBP3, RAP1GAP, RBM5, RCBTB2, REPS1, RESF1, REXO2, RFWD3, RGMA, RHBDD1, RHNO1, RHOT1, RMP64, RNF138, RNF213, RNF38, RNF41, RNF8, RNMT, RRAGD, RRBP1, RUBCNL, RUNX1, RWDD1, RWDD2B, RWDD4, S100A13, SAMD10, SAMD4B, SAR1A, SARAF, SARDH, SBF1, SCFD2, SCML2, SCYL3, SEC22A, SEC24B, SELENOI, SEMA4D, SERP1, SETD5, SETMAR, SGO1, SH3BGRL, SHMT1, SIGIRR, SIK3, SIPA1L1, SIRT1, SKA2, SLC25A20, SLC25A30, SLC2A11, SLC71A2, SLC7A11, SLC9A8, SLCO4A1, SMAD2, SMAD9, SMAP2, SMC1B, SMN1, SNRPN, SP100, SP140L, SPG21, SPPL2A, SRD5A1, SREBF2, SREK1IP1, STAG1, STAM, STARD3NL, STARD4, STK40, STRN3, STXBP5, STYXL1, SUB1, SUPT6H, SUZ12, SYNE1, SYNE2, SYNRG, TAB2, TAF11, TAF1A, TANGO2, TBC1D10B, TBC1D22B, TBC1D31, TBC1D5, TBCEL, TBL1XR1, TCOF1, TEAD4, TEPSIN, TERT, TESPA1, TEX10, TEX30, TFDP1, TGDS, THUMPD3, TM2D3, TM7SF3, TM9SF2, TMEM107, TMEM126B, TMEM218, TMEM219, TMEM260, TNRC6B, TOM1L1, TOMM40L, TOR1AIP2, TRAF3IP3, TRAK2, TRIM26, TRIM27, TRIT1, TRMO, TSN, TTC24, TTI2, TTLL4, TTLL5, TUBD1, TXNDC11, U2SURP, UBA1, UBAP2, UBAP2L, UBASH3A, UBE2A, UBE2B, UBE2D3, UBE2H, UBE2K, UBE3A, UBN2, UBOX5, UBXN2B, UCHL5, UGP2, UPF1, UROS, USP10, USP2, USP8, VEZT, VKORC1, VPS29, VPS36, WASF1, WDR20, WDR27, WDSUB1, WNK1, XIAP, XRRA1, YME1L1, YPEL5, YY1AP1, ZBTB1, ZC3H11A, ZC3H8, ZCCHC10, ZFAND3, ZFR, ZFYVE19, ZMIZ2, ZMYM2, ZNF263, ZNF273, ZNF280B, ZNF292, ZNF362, ZNF43, ZNF507, ZNF519, ZNF521, ZNF562, ZNF584, ZNF678, ZNF707, ZNF721, ZRANB2, ZUP1

Column: supp_052969.115_Table_S3.xlsx-S2B_hnRNP_L_repressed_exons-Unnamed_2
Caption: Supplemental Material
Genes (639): AASDH, ABCC1, ABCD4, ABHD10, ABI1, ABI2, ABLIM1, ACAA1, ACAD10, ACAD8, ACADSB, ACSF2, ACSL3, ACTR3B, ADA, ADARB1, ADD3, ADGRB2, ADGRL1, ADPGK, AFDN, AGAP2, AGAP3, AGPS, AHCTF1, AKR1E2, AKT2, ALDOC, ALKBH3, ALKBH8, AMBRA1, AMN1, ANKMY1, ANKRD17, ANP32E, AP2B1, AP3S2, APBB2, APC, APLF, ARAP1, AREL1, ARFRP1, ARHGAP17, ARHGAP32, ARHGEF7, ARID1B, ARPP21, ASAP1, ASCC1, ASCC2, ASIC1, ASNSD1, ATAD5, ATG10, ATG4C, ATG9A, ATP1B3, ATP6AP2, ATPAF1, ATXN3, ATXN7L2, AUP1, AURKA, B3GALNT2, BAX, BAZ2A, BAZ2B, BBIP1, BBS2, BBX, BCHE, BCL11A, BCL11B, BCL2L13, BEND6, BID, BLOC1S5, BLOC1S6, BMAL1, BMPR1A, BRD1, BRMS1L, BTF3L4, BTN2A1, BTRC, C1orf54, C21orf58, C5orf34, C6orf89, CALU, CAPN7, CARD8, CARF, CARS2, CASP8, CCAR1, CCDC112, CCDC125, CCDC14, CCDC18, CCDC186, CCDC90B, CD1C, CD1E, CD70, CDC42BPA, CDCA7L, CDK5RAP2, CDNF, CDPF1, CELF2, CENPE, CENPU, CEP120, CEP128, CEP164, CEP290, CEP295, CEP350, CEP43, CEP63, CFAP68, CHCHD7, CHEK1, CHN1, CLASP1, CMC2, CNOT2, COQ3, CORO7-PAM16, COX18, CPNE7, CPT1B, CSAD, CSNK2A1, CSPP1, CTCF, CTDP1, CWF19L1, CYP2U1, DARS1, DAXX, DCAF10, DCAF6, DCAF8, DDHD1, DDIAS, DDX55, DDX60L, DECR1, DELE1, DEPDC1B, DGLUCY, DGUOK, DHTKD1, DIABLO, DICER1, DMC1, DMXL2, DNAJC10, DNAJC24, DNM1, DNMT3B, DOK2, DOP1A, DYNC2I1, E2F8, EBPL, ECD, ECT2, EDC3, EDEM1, EDRF1, EED, EEF2KMT, EGFL7, EHBP1, EIF3L, EIF4A2, EIF4G1, EIF4G3, EML6, EMSY, ENDOV, EP400, EPDR1, EPM2A, ERBIN, ERP29, ESPL1, ETHE1, EWSR1, EXOC7, EYA3, EZH1, EZH2, FAM111A, FAM120B, FAM133B, FAM156B, FAM193B, FAM3A, FAR2, FASTKD1, FBXL4, FBXO28, FBXO33, FBXO4, FBXW11, FGFR1OP2, FIP1L1, FLCN, FLVCR1, FNBP1, FNTA, FOXM1, FOXN3, FUZ, GALNT11, GALNT7, GAPVD1, GATAD2A, GEN1, GGCX, GIT2, GLT8D1, GNAS, GNB1L, GNPDA2, GOLGA8A, GOLGB1, GOLT1B, GORAB, GOSR1, GPBP1, GPCPD1, GTF2A2, GTF2H3, HACL1, HAT1, HAUS3, HDAC10, HEATR5B, HELZ, HEMK2, HERC5, HIPK3, HLA-DMA, HM13, HMCES, HMG20A, HMGCL, HMGCS1, HNRNPR, HPS4, HROB, HUWE1, ICMT, IDNK, IFI16, IFNAR2, IFT122, IFT25, IGFLR1, IL15, IL6ST, ILDR2, INO80, INPP4A, IVNS1ABP, KANSL2, KCNAB2, KCTD20, KDM6A, KIF15, KIF18A, KIZ, KLHL24, KMT2E, KMT5B, KRIT1, KYAT3, L3MBTL3, LAMP2, LCMT1, LDAH, LIAS, LIN54, LIN9, LIPT1, LRIF1, LRP8, LRR1, LRRC23, LRRC34, LZTFL1, MAEA, MAGI1, MAN2B1, MANBAL, MAP3K15, MAP4K4, MAPK8, MAPKAP1, MARK2, MATR3, MBIP, MBNL3, MCCC2, MCMBP, MDH1, MDH1B, MED24, MEF2A, MEIS2, MELK, METTL1, METTL23, METTL3, METTL8, MFF, MIMS1, MINDY2, MIOS, MIX23, MKNK2, MKS1, MLLT10, MOB3A, MON1A, MORF4L2, MPPE1, MPZL1, MROH8, MRPL52, MRPS11, MRPS28, MTCH2, MTCL1, MTERF3, MTF2, MTFR1, MTG2, MTMR2, MTMR6, MXI1, MYBL1, MYO1B, N4BP2L2, NAE1, NCAPG2, NCOR2, NDUFAF6, NECAP1, NEDD1, NEDD8, NEDD9, NEIL3, NFAT5, NFIC, NFX1, NGLY1, NIPA2, NNT, NPAS1, NQO1, NQO2, NRIP1, NSD2, NSUN2, NSUN6, NTAN1, NUCB2, NUCKS1, NUP50, NUP62CL, NUP88, OCIAD2, OGFOD2, OGFOD3, OLA1, ORC4, ORMDL1, PACRGL, PAIP1, PALB2, PANX2, PBRM1, PBX3, PCK2, PCM1, PCNT, PDCD10, PDE8A, PDK1, PDLIM7, PDPR, PDS5A, PDS5B, PEAK1, PFKL, PGBD2, PHF2, PI4KB, PICALM, PIGB, PIGF, PIK3C3, PINX1, PKD2, PLAGL1, PMF1, PNPLA8, POC5, POLA1, POLB, POLR2D, POP5, PPARD, PPARGC1B, PPCDC, PPHLN1, PPIF, PPIP5K1, PPIP5K2, PPP1R12A, PPP1R12B, PPP1R13B, PPP2R3C, PPP6C, PPP6R3, PPRC1, PPWD1, PRDM2, PRKAA1, PSAT1, PTBP1, PTDSS2, PTP4A2, PTPN11, PTPN2, PTPRC, PTPRE, PUM1, PUM2, PUS7L, QPRT, QRICH1, RAB1A, RAB4B, RAB5IF, RABEPK, RAD23B, RANBP3, RAP1GAP, RBM5, RCBTB2, REPS1, RESF1, REXO2, RFWD3, RGMA, RHBDD1, RHNO1, RHOT1, RMP64, RNF138, RNF213, RNF38, RNF41, RNF8, RNMT, RRAGD, RRBP1, RUBCNL, RUNX1, RWDD1, RWDD2B, RWDD4, S100A13, SAMD10, SAMD4B, SAR1A, SARAF, SARDH, SBF1, SCFD2, SCML2, SCYL3, SEC22A, SEC24B, SELENOI, SEMA4D, SERP1, SETD5, SETMAR, SGO1, SHMT1, SIGIRR, SIK3, SIPA1L1, SIRT1, SKA2, SLC25A20, SLC25A30, SLC2A11, SLC71A2, SLC7A11, SLC9A8, SLCO4A1, SMAD2, SMAD9, SMAP2, SMC1B, SP100, SP140L, SPG21, SPPL2A, SRD5A1, SREBF2, SREK1IP1, STAG1, STAM, STARD3NL, STARD4, STK40, STRN3, STYXL1, SUB1, SUZ12, SYNE1, SYNE2, TAB2, TAF11, TAF1A, TANGO2, TBC1D10B, TBC1D22B, TBC1D31, TBC1D5, TBCEL, TBL1XR1, TCOF1, TEAD4, TEPSIN, TERT, TESPA1, TEX10, TEX30, TFDP1, TGDS, THUMPD3, TM2D3, TM7SF3, TM9SF2, TMEM107, TMEM126B, TMEM218, TMEM260, TNRC6B, TOM1L1, TOMM40L, TOR1AIP2, TRAF3IP3, TRAK2, TRIM26, TRIM27, TRIT1, TRMO, TSN, TTC24, TTI2, TTLL3, TTLL4, TTLL5, TUBD1, TXNDC11, U2SURP, UBA1, UBAP2, UBAP2L, UBASH3A, UBE2A, UBE2B, UBE2D3, UBE2H, UBE2K, UBE3A, UBN2, UBOX5, UBXN2B, UCHL5, UGP2, UPF1, UROS, USP10, USP2, USP8, VEZT, VKORC1, VPS29, VPS36, WASF1, WDR20, WDR27, WDSUB1, WNK1, XIAP, XNDC1N, XRRA1, YME1L1, YPEL5, YY1AP1, ZBTB1, ZC3H11A, ZC3H8, ZCCHC10, ZFAND3, ZFR, ZFYVE19, ZMIZ2, ZMYM2, ZNF263, ZNF273, ZNF292, ZNF362, ZNF43, ZNF507, ZNF519, ZNF521, ZNF562, ZNF584, ZNF664, ZNF678, ZNF707, ZNF721, ZRANB2, ZUP1

Column: supp_052969.115_Table_S3.xlsx-S2C_hnRNP_L_enhanced_exons-Delta_PSIs_are_LKD-WT_a_negative_deltaPSI_indicates_an_L_enhanced_exon_a_positive_deltaPSI_indicates_an_L_repressed_exon
Caption: Supplemental Material
Genes (336): ACAD11, ACAP1, AFF3, AKR1E2, ALKBH6, ANK2, ANKRD46, ANKRD49, ANXA11, AP2A2, APBB3, APLP2, ARFGAP1, ARHGAP26, ARHGAP44, ARID1B, ARMC8, ARPP21, ARRB2, ARV1, ATP11C, ATXN3, AURKA, BBIP1, BBS9, BLK, BRCA2, BRD10, BRD8, C1orf50, C1orf52, C6orf52, CAMTA1, CAMTA2, CAPNS1, CBR4, CCDC138, CCDC66, CCDC92, CD1E, CD47, CENPA, CENPK, CEP44, CEP57L1, CFAP20DC, CHD1L, CHEK2, CLDND1, CNEP1R1, CNTRL, COA8, COASY, CPEB2, CPEB4, CPNE7, CREM, CSNK1G3, CSPP1, CYBC1, DCAF17, DCUN1D4, DENND1A, DENND1B, DHX34, DMD, DNAJB14, DNM1, DNTTIP2, DPH7, DPM1, DPP10, DROSHA, DTNB, DTYMK, DYNC2LI1, EFHD2, EFR3A, EIF4G2, ELOA, ELP2, EML6, EMSY, ERBIN, ETS2, FAAP20, FAHD2B, FAM76B, FBL, FCER1G, FDFT1, FDPS, FERRY3, FES, FGGY, FKBP1A, FNBP1, FOXRED1, FRYL, GAK, GAR1, GAREM1, GATA3, GBA2, GEMIN2, GGNBP2, GINS3, GK, GKAP1, GMFG, GOLGA2, GOLGA4, GPC2, GPR137, GTSE1, HAPLN3, HCFC1R1, HDAC10, HDAC7, HERC5, HES4, HES6, HMGN5, HNRNPA2B1, HPS1, ICE2, IFT54, IL17RC, IL32, ILF3, INCENP, IP6K2, ITGAE, JAKMIP1, KANTR, KAT2A, KCTD17, KDM6A, KIF9, KLHL20, KMT5A, KRIT1, LDAH, LENG8, LONP2, LPAR2, LRRC28, LTO1, LUC7L, LUC7L3, LYRM1, MACROH2A1, MAGOHB, MAP3K7, MAPDA, MAPK11, MARK1, MATR3, MBNL1, METTL26, METTL5, MFSD8, MIA2, MIB2, MITD1, MLLT10, MPHOSPH9, MPI, MPST, MRPL10, MRPL55, MRRF, MTA1, MTHFD2, MTMR12, MYB, MYO6, NAP1L4, NARF, NASP, NBPF1, NCOA6, NEK1, NEO1, NEURL1B, NFXL1, NICN1, NKIRAS1, NKIRAS2, NNT, NPHP3, NSMAF, NUCB2, NUDT4, ODF2, ODF2L, OSBPL8, PABIR2, PAPOLA, PARP11, PARPBP, PAXX, PCCA, PCED1A, PCNX1, PCNX2, PCNX4, PDHA1, PDLIM5, PEX2, PEX5, PGAP2, PGGT1B, PHTF2, PIGX, PIMREG, PLEKHA4, PLSCR3, POLB, POMT1, PPP1R35, PPP3CC, PROSER3, PRR14, PRR3, PRRC2C, PRUNE1, PSD4, PTAR1, PTBP3, PTPRC, PUF60, PWP2, RABL2B, RAD51C, RALGPS2, RALY, RAP1B, RARG, RASSF8, RBIS, RBMS1, RCSD1, RELL2, REPIN1, RFC5, RHOC, RNFT1, RPA2, RPS6KB2, RPS9, RPTOR, RSU1, RUFY2, RWDD1, SAC3D1, SAMD9L, SDR39U1, SEC16A, SF1, SHARPIN, SLC20A1, SLC22A17, SLC27A5, SLC2A8, SLC30A6, SLC35D1, SLC39A4, SLC4A7, SLCO3A1, SMC3, SMIM29, SMURF2, SNAP25, SOS1, SPAG9, SPTAN1, SREBF1, SRRM1, SRRM2, SRSF6, STRADA, STX5, SVOPL, TASOR, TBC1D13, TBC1D15, TBC1D23, TBC1D31, TBC1D5, TCOF1, TCP11L2, TESK2, TIA1, TMEM175, TMEM18, TMEM263, TMEM39B, TOP3B, TRNAU1AP, TSLIG1, TSNARE1, TSTD1, TUSC3, UBE2G2, UBR1, UBR3, UPF3A, USF2, VASH2, VPS13B, VPS29, WASF1, WBP1, WDR4, WIPF1, WNK1, YBEY, YBX3, ZC3H11A, ZCCHC10, ZDHHC20, ZEB1, ZNF138, ZNF227, ZNF251, ZNF280B, ZNF3, ZNF33A, ZNF33B, ZNF484, ZNF518A, ZNF550, ZNF638, ZNF763, ZNF8

Column: supp_052969.115_Table_S3.xlsx-S2C_hnRNP_L_enhanced_exons-Unnamed_2
Caption: Supplemental Material
Genes (331): ACAP1, AFF3, AKR1E2, ALKBH6, ANKRD46, ANKRD49, ANXA11, AP2A2, APBB3, APLP2, ARFGAP1, ARHGAP26, ARHGAP44, ARID1B, ARMC8, ARPP21, ARRB2, ARV1, ATP11C, ATXN3, AURKA, BBIP1, BBS9, BLK, BRCA2, BRD10, BRD8, C1orf50, C1orf52, C6orf52, CAMTA2, CAPNS1, CBR4, CCDC138, CCDC66, CCDC92, CD1E, CD47, CENPA, CENPK, CEP44, CEP57L1, CFAP20DC, CHD1L, CHEK2, CLDND1, CNEP1R1, CNTRL, COASY, CPEB2, CPEB4, CPNE1, CPNE7, CREM, CSNK1G3, CSPP1, CYBC1, DCAF17, DCUN1D4, DENND1A, DENND1B, DHX34, DMD, DNAJB14, DNM1, DNTTIP2, DPH7, DPM1, DPP10, DROSHA, DTNB, DTYMK, DYNC2LI1, EFHD2, EFR3A, EIF4G2, ELP2, EML6, EMSY, ERBIN, ERVK3-1, ETS2, FAAP20, FAHD2B, FAM76B, FBL, FCER1G, FDFT1, FDPS, FERRY3, FES, FGGY, FKBP1A, FNBP1, FOXRED1, FRYL, GAK, GAR1, GAREM1, GATA3, GBA2, GEMIN2, GINS3, GK, GKAP1, GMFG, GOLGA4, GPC2, GPR137, GTSE1, HAPLN3, HCFC1R1, HDAC10, HDAC7, HERC5, HES4, HES6, HMGN5, HNRNPA2B1, HPS1, ICE2, IFT54, IL17RC, IL32, ILF3, INCENP, IP6K2, ITGAE, JAKMIP1, KANTR, KAT2A, KCTD17, KDM6A, KIF9, KLHL20, KMT5A, KRIT1, LDAH, LENG8, LEPROT, LONP2, LPAR2, LRRC28, LTO1, LUC7L, LUC7L3, MACROH2A1, MAGOHB, MAP3K7, MAPDA, MAPK11, MARK1, MATR3, METTL26, METTL5, MFSD8, MIA2, MIB2, MITD1, MLLT10, MPI, MPST, MRPL10, MRPL55, MRRF, MTA1, MTCP1, MTMR12, MYB, MYO6, NAP1L4, NARF, NASP, NBPF1, NCOA6, NEK1, NEO1, NEURL1B, NFXL1, NICN1, NKIRAS1, NKIRAS2, NNT, NPHP3, NPIPA1, NPIPA9, NSMAF, NUCB2, NUDT4, ODF2, ODF2L, OSBPL8, PABIR2, PAPOLA, PARP11, PARPBP, PAXX, PCCA, PCED1A, PCNX1, PCNX2, PCNX4, PDHA1, PDLIM5, PEX2, PEX5, PGGT1B, PHTF2, PIGX, PIMREG, PLEKHA4, PLSCR3, POLB, POMT1, PPP1R35, PPP3CC, PROSER3, PRR14, PRR3, PRRC2C, PRUNE1, PSD4, PTAR1, PTBP3, PTPRC, PUF60, PWP2, PWWP3A, RABL2B, RAD51C, RALGPS2, RALY, RAP1B, RARG, RASSF8, RBIS, RBMS1, RCSD1, RELL2, REPIN1, RFC5, RHOC, RNFT1, RPA2, RPS6KB2, RPS9, RPTOR, RSU1, RUFY2, RWDD1, RWDD3, SAC3D1, SAMD9L, SDR39U1, SEC16A, SELENOF, SEPTIN6, SF1, SHARPIN, SLC20A1, SLC22A17, SLC27A5, SLC2A8, SLC30A6, SLC35D1, SLC39A4, SLC4A7, SLCO3A1, SMC3, SMIM29, SNAP25, SOS1, SPAG9, SPTAN1, SREBF1, SRRM1, SRSF6, STX5, SVOPL, TASOR, TBC1D13, TBC1D15, TBC1D23, TBC1D31, TBC1D5, TCOF1, TCP11L2, TESK2, TGIF2, TIA1, TMEM175, TMEM18, TMEM263, TMEM39B, TOP3B, TRNAU1AP, TSLIG1, TSNARE1, TSTD1, TUSC3, TVP23C-CDRT4, UBE2G2, UBE2V1, UBR1, UBR3, UPF3A, USF2, VASH2, VPS13B, VPS29, WASF1, WBP1, WDR4, WIPF1, WNK1, YBEY, YBX3, ZCCHC10, ZDHHC20, ZEB1, ZNF138, ZNF227, ZNF251, ZNF3, ZNF33A, ZNF33B, ZNF484, ZNF518A, ZNF550, ZNF638, ZNF763

Column: supp_052969.115_Table_S3.xlsx-Table_S2D_stringent_repressed-gene_symbol
Caption: Supplemental Material
Genes (270): AASDH, ABLIM1, ACAD8, ACSL3, ACTR3B, ADD3, AGAP3, AKT2, AMN1, ANKMY1, ANP32E, AP2B1, APBB2, APC, APLF, ARAP1, AREL1, ARFRP1, ARHGAP32, ARHGEF7, ASCC2, ASIC1, ATAD1, ATG4C, ATG9A, ATP1B3, AUP1, AURKA, B3GALNT2, BAX, BAZ2B, BBX, BCHE, BCL11A, BEND6, BLOC1S5, BLOC1S6, BTRC, C1orf54, C21orf58, CAPN7, CARD8, CCAR1, CCDC125, CDC42BPA, CDCA7L, CDK5RAP2, CEP290, CEP350, CEP43, CFAP68, CHCHD7, CHEK1, CHN1, CLASP1, CMC2, CPNE7, CSAD, CTCF, CYP2U1, DAXX, DDIAS, DGUOK, DICER1, DNAJC10, DNMT3B, DOK2, DZANK1, EBPL, ECD, EDRF1, EHBP1, EIF3L, EIF4G3, EP400, EPDR1, EPM2A, ERBIN, EXOC7, EYA3, EZH2, FAM120B, FAM3A, FBXL4, FBXO4, FGFR1OP2, FLVCR1, FNTA, FOXM1, FOXN3, GAPVD1, GEN1, GIT2, GNAS, GNB1L, GNPDA2, GOLGA8A, GORAB, GOSR1, GPBP1, GTF2A2, GTF2H3, HDAC10, HEATR5B, HELZ, HIPK3, HLA-DMA, HMG20A, HNRNPR, HUWE1, IFI16, IL15, KANSL2, KCTD20, KDM6A, KIF18A, KIZ, KMT2E, KMT5B, L3MBTL3, LIAS, LIN54, LIN9, LRIF1, LRP8, LRR1, LZTFL1, MATR3, MBIP, MBNL3, MED24, MEF2A, MEIS2, MELK, METTL23, METTL3, MLLT10, MON1A, MORF4L2, MPPE1, MPZL1, MRPS11, MTCL1, MTERF3, MTF2, MTFR1, MTMR2, MTMR6, MXI1, MYBL1, NDUFAF6, NEDD1, NEIL3, NFAT5, NPAS1, NQO1, NQO2, NRIP1, NSD2, NSUN6, NTAN1, ORMDL1, PACRGL, PANX2, PBX3, PCBP4, PCK2, PCM1, PDE8A, PDLIM7, PEAK1, PHF2, PI4KB, PIGB, PIGF, PLAGL1, POLR2D, POP5, PPARGC1B, PPIP5K2, PPP1R12A, PPP2R3C, PPP6C, PRDM2, PSAT1, PTBP1, PTPRC, PTPRE, PUM2, PUS7L, QPRT, QRICH1, RAB1A, RAD23B, RANBP3, REPS1, RHBDD1, RHOT1, RNF138, RNF41, RNMT, RRAGD, RRBP1, RWDD1, RWDD4, S100A13, SAMD10, SCML2, SCYL3, SEC24B, SETD5, SGO1, SH3BGRL, SIGIRR, SIPA1L1, SLC7A11, SLC9A8, SMAD2, SNRPN, SP100, SP140L, SREBF2, STARD4, STK40, SYNE2, SYNRG, TAF1A, TBC1D10B, TBC1D22B, TBC1D5, TBL1XR1, TCOF1, TEAD4, TEPSIN, TESPA1, THUMPD3, TMEM126B, TMEM218, TMEM219, TMEM260, TNRC6B, TRAK2, TRIM26, TRMO, TTC24, TTLL5, TUBD1, UBA1, UBAP2L, UBASH3A, UBE2B, UBE2K, UBN2, UBOX5, UBXN2B, USP8, VEZT, WASF1, WNK1, YME1L1, YPEL5, ZC3H11A, ZMIZ2, ZNF292, ZNF362, ZNF562, ZNF584, ZNF678, ZRANB2, ZUP1

Column: supp_052969.115_Table_S3.xlsx-Table_S2D_stringent_repressed-ENSEMBL_ID
Caption: Supplemental Material
Genes (265): AASDH, ABLIM1, ACAD8, ACSL3, ACTR3B, ADD3, AGAP3, AKT2, AMN1, ANKMY1, ANP32E, AP2B1, APBB2, APC, APLF, ARAP1, AREL1, ARFRP1, ARHGAP32, ARHGEF7, ASCC2, ASIC1, ATG4C, ATG9A, ATP1B3, AUP1, AURKA, B3GALNT2, BAX, BAZ2B, BBX, BCHE, BCL11A, BEND6, BLOC1S5, BLOC1S6, BTRC, C1orf54, C21orf58, CAPN7, CARD8, CCAR1, CCDC125, CDC42BPA, CDCA7L, CDK5RAP2, CEP290, CEP350, CEP43, CFAP68, CHCHD7, CHEK1, CHN1, CLASP1, CMC2, CPNE7, CSAD, CTCF, CYP2U1, DAXX, DDIAS, DGUOK, DICER1, DNAJC10, DNMT3B, DOK2, EBPL, ECD, EDRF1, EHBP1, EIF3L, EIF4G3, EP400, EPDR1, EPM2A, ERBIN, EXOC7, EYA3, EZH2, FAM120B, FAM3A, FBXL4, FBXO4, FGFR1OP2, FLVCR1, FNTA, FOXM1, FOXN3, GAPVD1, GEN1, GIT2, GNAS, GNB1L, GNPDA2, GOLGA8A, GORAB, GOSR1, GPBP1, GTF2A2, GTF2H3, HDAC10, HEATR5B, HELZ, HIPK3, HLA-DMA, HMG20A, HNRNPR, HUWE1, IFI16, IL15, KANSL2, KCTD20, KDM6A, KIF18A, KIZ, KMT2E, KMT5B, L3MBTL3, LIAS, LIN54, LIN9, LRIF1, LRP8, LRR1, LZTFL1, MATR3, MBIP, MBNL3, MED24, MEF2A, MEIS2, MELK, METTL23, METTL3, MLLT10, MON1A, MORF4L2, MPPE1, MPZL1, MRPS11, MTCL1, MTERF3, MTF2, MTFR1, MTMR2, MTMR6, MXI1, MYBL1, NDUFAF6, NEDD1, NEIL3, NFAT5, NPAS1, NQO1, NQO2, NRIP1, NSD2, NSUN6, NTAN1, ORMDL1, PACRGL, PANX2, PBX3, PCK2, PCM1, PDE8A, PDLIM7, PEAK1, PHF2, PI4KB, PIGB, PIGF, PLAGL1, PMF1, POLR2D, POP5, PPARGC1B, PPIP5K2, PPP1R12A, PPP2R3C, PPP6C, PRDM2, PSAT1, PTBP1, PTPRC, PTPRE, PUM2, PUS7L, QPRT, QRICH1, RAB1A, RAD23B, RANBP3, REPS1, RHBDD1, RHOT1, RNF138, RNF41, RNMT, RRAGD, RRBP1, RWDD1, RWDD4, S100A13, SAMD10, SCML2, SCYL3, SEC24B, SETD5, SGO1, SIGIRR, SIPA1L1, SLC7A11, SLC9A8, SMAD2, SP100, SP140L, SREBF2, STARD4, STK40, SYNE2, TAF1A, TBC1D10B, TBC1D22B, TBC1D5, TBL1XR1, TCOF1, TEAD4, TEPSIN, TESPA1, THUMPD3, TMEM126B, TMEM218, TMEM260, TNRC6B, TRAK2, TRIM26, TRMO, TTC24, TTLL5, TUBD1, UBA1, UBAP2L, UBASH3A, UBE2B, UBE2K, UBN2, UBOX5, UBXN2B, USP8, VEZT, WASF1, WNK1, XNDC1N, YME1L1, YPEL5, ZC3H11A, ZMIZ2, ZNF292, ZNF362, ZNF562, ZNF584, ZNF678, ZRANB2, ZUP1

Column: supp_052969.115_Table_S3.xlsx-Table_S2E_stringent_enhanced-gene_symbol
Caption: Supplemental Material
Genes (134): ACAD11, ACAP1, ANK2, ARFGAP1, ARID1B, ARMC8, ARRB2, ATXN3, AURKA, C1orf52, CAMTA1, CAPNS1, CCDC66, CD47, CENPK, CEP57L1, CFAP20DC, CSNK1G3, DHX34, DMD, DNM1, DPH7, ELOA, ELP2, EML6, EMSY, FAAP20, FAHD2B, FBL, FCER1G, FGGY, FKBP1A, GAR1, GGNBP2, GINS3, GPC2, HAPLN3, HDAC10, HES4, HES6, HNRNPA2B1, HPS1, IFT54, IL17RC, IL32, ILF3, IP6K2, JAKMIP1, KANTR, KLHL20, KMT5A, LENG8, LTO1, LUC7L, MACROH2A1, MAPDA, MARK1, MBNL1, METTL26, METTL5, MIA2, MIB2, MITD1, MLLT10, MPHOSPH9, MPI, MPST, NARF, NASP, NEO1, NEURL1B, NPHP3, NSMAF, NUCB2, ODF2, ODF2L, PABIR2, PARPBP, PCNX1, PCNX2, PDHA1, PEX2, POMT1, PRR14, PRR3, PUF60, RABL2B, RALY, RARG, RASSF8, RBIS, RBMS1, RCSD1, RELL2, RFC5, RHOC, RPS6KB2, SAC3D1, SDR39U1, SHARPIN, SLC27A5, SLC2A8, SLC35D1, SLC39A4, SLC4A7, SLCO3A1, SMC3, SNAP25, SPTAN1, SRRM1, SRRM2, STRADA, STX5, SVOPL, TBC1D13, TBC1D5, TIA1, TOP3B, TRNAU1AP, TUSC3, UBE2G2, VASH2, VPS13B, VPS29, WASF1, WIPF1, WNK1, YBX3, ZDHHC20, ZNF33A, ZNF33B, ZNF518A, ZNF550, ZNF638

Column: supp_052969.115_Table_S3.xlsx-Table_S2E_stringent_enhanced-ENSEMBL_ID
Caption: Supplemental Material
Genes (132): ACAP1, ARFGAP1, ARID1B, ARMC8, ARRB2, ATXN3, AURKA, C1orf52, CAPNS1, CCDC66, CD47, CENPK, CEP57L1, CFAP20DC, CSNK1G3, DHX34, DMD, DNM1, DPH7, ELP2, EML6, EMSY, FAAP20, FAHD2B, FBL, FCER1G, FGGY, FKBP1A, GAR1, GINS3, GPC2, HAPLN3, HDAC10, HES4, HES6, HNRNPA2B1, HPS1, IFT54, IL17RC, IL32, ILF3, IP6K2, JAKMIP1, KANTR, KLHL20, KMT5A, LENG8, LTO1, LUC7L, MACROH2A1, MAPDA, MARK1, METTL26, METTL5, MIA2, MIB2, MITD1, MLLT10, MPI, MPST, MTCP1, NARF, NASP, NEO1, NEURL1B, NPHP3, NPIPA1, NPIPA9, NSMAF, NUCB2, ODF2, ODF2L, PABIR2, PARPBP, PCNX1, PCNX2, PDHA1, PEX2, POMT1, PRR14, PRR3, PUF60, RABL2B, RALY, RARG, RASSF8, RBIS, RBMS1, RCSD1, RELL2, RFC5, RHOC, RPS6KB2, RWDD3, SAC3D1, SDR39U1, SEPTIN6, SHARPIN, SLC27A5, SLC2A8, SLC35D1, SLC39A4, SLC4A7, SLCO3A1, SMC3, SNAP25, SPTAN1, SRRM1, STX5, SVOPL, TBC1D13, TBC1D5, TGIF2, TIA1, TOP3B, TRNAU1AP, TUSC3, TVP23C-CDRT4, UBE2G2, VASH2, VPS13B, VPS29, WASF1, WIPF1, WNK1, YBX3, ZDHHC20, ZNF33A, ZNF33B, ZNF518A, ZNF550, ZNF638
